Source: Rummagene, which extracts columns of genes from supplementary tables. Genes are given as human symbols even where the study used another organism, and not in the table's order.

Genes (7): SYNGR1 MAPT CHMP6 NAB1 HLA-DRA XKR6 TYK2
Column: main.nxml-Table_1-Mapped_genes

Paper: PMC11566712
